Gene lists read by software from the paper's tables and supplementary files (Rummagene). Names were converted to human gene symbols, whatever the organism studied; row order is not kept.

Genes (37): ACADS APEX2 DGUOK DMPK ENDOG GFM1 LIG3 LONP1 LRPPRC MPV17 MUTYH NDUFS1 NDUFV1 NR3C1 NTHL1 OGG1 OPA1 POLG POLR2E PPID PUS1 RNASEH1 SLC25A4 SNX15 SPAST SSBP1 SUCLA2 SURF1 TFAM TFB1M TK2 TOP1MT TOP3A TSFM TWNK TYMP UNG
Column: supp_gkq750_NAR-WangWetal-SuppTable-4.xls-Supp_Table2-gene_ID; supp_gkq750_NAR-WangWetal-SuppTable-2.xls-NAR-WangWetal-SuppTable-2_txt-Ensembl-Gene
Caption: Supplementary Data

Genes (36): ACADS APEX2 ARL2 DGUOK DMPK ENDOG GFM1 LIG3 LONP1 LRPPRC MPV17 MUTYH NDUFS1 NDUFV1 NR3C1 NTHL1 OGG1 OPA1 POLG POLG2 POLR2E PPID PUS1 RNASEH1 SLC25A4 SPAST SUCLA2 SURF1 TFAM TFB1M TK2 TOP1MT TOP3A TSFM TYMP UNG
Column: supp_gkq750_NAR-WangWetal-SuppTable-6.xls-gene_snp_analysis4-Gene_Name
Caption: Supplementary Data

Genes (37): ACADS APEX2 ARL2 DGUOK DMPK ENDOG GFM1 LIG3 LONP1 LRPPRC MPV17 MUTYH NDUFS1 NDUFV1 NR3C1 NTHL1 OGG1 OPA1 POLG POLG2 POLR2E PPID PUS1 RNASEH1 SLC25A4 SPAST SSBP1 SUCLA2 SURF1 TFAM TFB1M TK2 TOP1MT TOP3A TSFM TYMP UNG
Column: supp_gkq750_NAR-WangWetal-SuppTable-2.xls-NAR-WangWetal-SuppTable-2_txt-Gene-Name
Caption: Supplementary Data

Paper: PMC3017602
